Paper: PMC8318569 (part 1 of 2)
Source: Rummagene, which extracts columns of genes from supplementary tables. Genes are given as human symbols even where the study used another organism, and not in the table's order.

Column: ERJ-00221-2020.Table_S1a.xlsx-Significant-gene_name
Genes (725): ATP6V1F SCO2 TNXB CAT MATN2 ST3GAL1 ANPEP S100A11 EML1 PTGR1 MX2 UAP1L1 PATJ CALD1 SIRPA PDXK C1R SERPING1 GM2A CDK5 SLC15A4 TNS2 PRKAR2B CTSD PI4K2A CORO1A SORBS3 MXRA8 PLD3 HTRA3 PYCR1 GLB1 NDNF ANGPTL2 SLC12A7 IFIT3 KIAA1217 LIPA DSC1 MACC1 PSIP1 MYO1E CROCC CLIC6 PRPS1 PYGM COLGALT1 STS FTH1 ALDH1A1 NES PRXL2A DPYSL3 DSG2 AFP PRG4 HK3 SHANK3 S100A8 LTF GSTO1 BPGM SHROOM4 ISG20 ABCC1 GFPT2 CNN1 PROS1 ATP6V0D1 CD109 EMP2 PHGDH FBP1 OLFML3 DAAM1 HP VAC14 ITGA2 TIMP2 DDX21 PLXNA2 C1orf116 RAB25 VCL ANTXR1 SFTPC ALDH1B1 PGP NEBL MAN2B1 ATP6AP1 IL16 HTRA1 ACSL1 LAMB1 ENO1 NFU1 PTPRG MMRN2 CRTAC1 PLOD1 CLSTN1 CTNNB1 GBA1 ATP6V1C1 IL1B COL14A1 MME ERCC4 ALDH6A1 GBP1 DCXR MGAT4B TYMP GPI APOB SEPTIN4 TFRC NDUFAF7 SCN7A KYNU SPTB PEAK1 CNDP2 BMP1 COL18A1 ITIH3 GGT1 SH3PXD2B SLC25A1 ITIH2 SLC35B2 C1S DNAJB4 EHD2 PARVA LONP1 COL3A1 CDH5 ACOX1 ACOT8 P4HA1 IGF2R SCARB2 PLTP CAPG GLA A2M MAGED2 CYP27A1 DHCR24 RASA3 CRYM VILL TMEM87A CLCN3 AOC3 SERPINB5 ENTPD1 ARB2A SERPINB2 SLC27A4 SLC6A14 ALDH18A1 RAB27B FGG PITRM1 GIMAP8 ACSL3 HMGB1 COL15A1 ADH1B MISP ERP29 CCDC127 CORO2B HEXA SERPINC1 HMCN1 FERMT2 POSTN HMOX1 P2RX4 STEAP3 PSAP CD38 CEP135 ENAH DSG1 TBC1D2 PC TMOD1 ITGB6 KCTD12 PLOD3 ATP6V1A APLP2 SHMT2 GRN TGM2 MDN1 TF IGFBP7 PFDN6 AKR1B1 TOMM40 NHLRC3 KIAA0930 STMN1 IL1R1 AKAP12 MCF2L SAMHD1 UGCG SCARB1 RGN IGFALS ALDH3B1 TPM1 WIPI1 GLT8D1 SLCO2A1 PBXIP1 DES GGCX GNPDA1 DNMT1 MROH1 SLIT2 HBD HEXB LMNB2 SERPINH1 AZGP1 OCIAD2 ITGA1 DDR2 SLC5A3 BCAT1 OAS2 EVPL OGN SEMA3F SERINC3 LGALS3BP SERINC1 LMCD1 DNAJC17 S1PR1 HSPA1A ALOX5 RAB29 MICAL1 BTN3A3 SERPINF1 MAN2B2 SDCBP PLD1 SERPINA3 SH3BGRL3 CRMP1 EPB41L2 SH3D19 NPC1 RETSAT ME3 PFKP NOSTRIN TP53I11 LAMP1 KANK3 APOA4 PRCP PGM2L1 ITGA8 ADARB1 GPX3 PLIN2 VDAC2 DPP4 FDX1 IFIT1 SCRN2 MUC1 OSMR PARP10 NEXN MRPS9 S100A12 APOH NAGLU PLCB1 SQLE NPEPPS CD63 LANCL1 F5 FBLN5 PMPCA ITGB5 KBTBD11 ALDH3A1 MLPH MMP2 INPPL1 ZNF22 EHD4 GUCY1B1 ERO1A CTSS OLFML1 EPB41L5 C8A MYH11 SERPINB9 TNS1 IGFBP2 SGCD INPP5A CRIP2 CA2 F11R STARD13 HSPA9 ABCA8 IDH1 GPD1L COL5A1 GK DMD TIGAR VWA1 ACSS2 ODF2 NOSIP CTSH MYLK FAHD2A NCEH1 PTGES CD274 AHNAK2 MPDU1 ASPA MYO1C FGD5 FTL MYL9 PTGS2 OAT ADD2 DAAM2 PLG PDGFRA SCARF1 PALMD ARSB P4HA2 PGAP1 MVK CTSG LRP1 PDLIM4 LMO7 DBI MMP9 TCIRG1 HEBP1 SORBS2 GCA IMPACT CYBB ITGAV NLN SFN IL18 MVP SNTB2 SBF2 SPTA1 SLC2A3 DHCR7 MAOB ACP5 PLA2G15 SYNE2 ARSA DPP3 OPHN1 PTCD3 PIP4K2C NME2 LMOD1 FGL2 SCIN MOV10 SCD ALB CAVIN1 SPTBN1 MFGE8 EHMT2 TRIM16 LIMCH1 ADD1 TJP3 FASN PKM SACS IL33 TRPV2 ABCA1 ATP6V1H STOML2 HPX SYNPO2 AASS ADIRF F13A1 GPX1 EPPK1 IDO1 LACTB2 EMILIN2 PPIC TPPP3 EPS8L1 LGALS3 TNFAIP3 MPO CSRP1 CFD SQOR ARG1 MAP1B ACACA TRIOBP PLBD2 PARD3B IL4I1 PGM5 RRM2B PLPP3 CDC42EP4 RASIP1 MMP14 PPIF ENO2 LMNB1 FGA PDXDC1 LACTB IRAG1 HP1BP3 NSDHL ACOT13 ACSF2 DAB2 HSPA12A SCPEP1 FAP CLCN7 CRIP1 TMPO BAZ1A AARS1 TNIP1 GUCY1A1 NQO1 SLC16A3 EPG5 ACSL5 GC JCAD RAB32 ATP6V1D TRAM1 CALU ANO1 TSPO GLG1 LAMA4 FLT1 GAPDH PRKCH SFXN3 TAGLN SERPINA7 ITIH4 ITGAM CP EDIL3 STEAP2 SYNE1 FABP3 LDHA DMTN TJP1 SGCE SCEL SLC12A4 BCAM PLOD2 FKBP5 DCLK1 TKT PALLD GBP4 MNDA SLC34A2 MANBA P3H1 ZNF512 DOP1B TUT4 HMGCL TPMT NCF2 MACF1 DCPS PODXL RAB7A TSGA10 LDB3 F3 TGFB1I1 CAD PFKFB2 UACA SLC38A2 TSPAN15 GSDME MMP12 SSC5D PYCR3 ILK SQSTM1 PGK1 MKLN1 TMX3 HK1 FAHD1 KANK2 INPP4B PYGL DPYD TRIM29 CSTB PPP2R5A NEU1 FBLN1 GPX4 MTMR9 SLC25A13 FDPS HSPG2 S100A9 SYNM H1-3 TP53I3 NNMT TTYH3 GPNMB HRG ATP6V1B2 MYO1G PSAT1 FABP4 MICALL2 HIP1 ITGAX CD34 ZYX HSPA12B PDGFRB FUCA1 MRPL48 APOA1 SMPDL3B MYZAP MAMDC2 GEM CYP1B1 APOE SOD2 HK2 NCSTN CA1 HMGN5 MAP1A SIAE CAP2 MMP1 MYH10 PALD1 ANGPT2 MAOA EHD1 ACOT11 FKBP10 C5AR1 ME1 AIFM2 USP6NL PARP4 UCHL1 CD14 SUSD2 MVD TNC PDLIM2 LIMS1 SNX9 CERT1 GNS PRX ARHGEF16 CTSA PCDH1 RRAS VAT1 PGD GLUL DNAJC9 TMEM201 GLS ZFYVE16 MYOF ATP6V1E1 TUBB6 FUCA2 PRKCA ADD3 GALE SPARCL1 TMT1A GIMAP4 PCK2 GBE1 HS1BP3 ACO1 EFEMP1 VDAC1 TRAF1 EFL1 TUBB EPS8L2 NHERF2 MRPS15 NME3 IFNGR1 CARM1 KYAT3 ACAT2 HMGB2 ITGB2 LSAMP OPLAH CAMKK2 TPM2 CLIC5 SLC35F6 HBB FMOD CAV1 LSS FHL1 CAVIN2 CHI3L1 SELENBP1 SLC17A5 CAV2 LGMN SLC9A1 CSPG4 G6PD PCTP PLIN3 OSBPL8 AGER AK4 MCMBP AMDHD2 HSPA2 HSD11B1 QPRT SLC67A1 CARS2 HKDC1 NOLC1 PAFAH1B3 INPP4A ATP6V0A1 STON2 CPD LAMP2 PALM GIMAP1 HMGB3 NAMPT MTCH2 GDF15 CA3 PKLR FGB EPHX1 ABCC3 SORBS1 C8B KHDRBS1 EHD3 MAP2 PSPH HAT1 CPOX CTSB CACNA2D2 CST3 SMTN CD36 CA4 LETM1 OTULINL P3H3 ACP2

Column: ERJ-00221-2020.Table_S2a.xlsx-Significant-Cell-Type-Unnamed_0
Genes (151): NOSTRIN MYO6 C1R LMOD1 COL5A1 BAZ1A CTSD CORO2B CTSS AK4 CSPG4 FGD5 AQP4 ASPA MME DES KCTD12 CA2 ARAP1 LMO7 MYL9 C1S ABCA8 ARHGEF16 MCF2L ARGLU1 NFAT5 BMP1 LRP1 ARHGAP42 CP ALDH3A1 CLIC6 DDX60 NEXN MACC1 ARHGEF17 ANGPTL2 LIMD1 NNT BCAM IDO1 ACOT8 MAOB LUM CYP1B1 NEDD4 A2M COL15A1 DAAM2 DHCR24 LDB3 ANO1 NEU1 CEP135 DSG2 AKAP12 MECP2 CAP2 AGR3 MXRA8 CDH5 ALDH1A1 ADH1B DMD CSTB CSRP1 CD109 AGER MNDA CD274 NID1 MAN2B2 COL6A6 AZGP1 ATP6V1F MACF1 ITGA2 ME3 ALDH3B1 NEBL CFD CPVL COL3A1 MMRN2 CA3 BCAT1 DPYSL3 IRAG1 CTSH ANTXR1 LSAMP CCDC88A MYH11 MAP1B CAPG LMNB1 ALOX5 CYP27A1 MOV10 AOC3 MYO1G ADAMTS4 CRIP1 CORO1A MFGE8 COL6A5 CD14 MTHFD1L CLIC5 APOH CDH13 CAV2 CYBA CA4 ACAT2 CYBB ANGPT2 CRIP2 CACNA2D2 NES CTSF CTSB CPD GSDME CD163 CAV1 ACP5 CRYM IFIT3 MYZAP MYLK ADARB1 ATP6V0D1 MYH10 EFEMP1 CD38 CNN1 CRMP1 MMP2 MANBA CALD1 ATP8B1 MAN2B1 APOE DDR2 ANPEP C5AR1 MAMDC2 COL14A1 MMP14

Column: ERJ-00221-2020.Table_S1b.xlsx-Collagens-MMPs-gene_name
Genes (29): CERT1 COL1A2 COL18A1 COL14A1 MMP28 COL5A1 COL6A2 COL16A1 COL1A1 MMP9 COL4A3 MMP2 MMP19 MMP1 COL5A2 COL6A6 MMP12 COL6A5 COL12A1 COL7A1 MMP10 COL4A2 COL6A3 MMP14 COL3A1 COL15A1 MMP3 COL6A1 COL8A1

Column: ERJ-00221-2020.Table_S5.xlsx-AnalysisSheet_TGFb_D13-immune
Genes (1274): RNF166 BST1 IL21R E2F2 KCNN4 OSBPL11 CD80 PPP1R17 NFE2 MLKL INPP5D CD53 LAPTM5 PAX8 ZMYM6 C6orf120 APOBEC3H GPR65 STK17B KIR2DS4 RC3H1 SIGLEC1 ARHGAP30 ADGRE2 HLA-DQB1 IL2RB BORCS6 REPS1 JAK3 TAGAP SOWAHD FCGR1A ZDHHC20 FUT4 CD3G BCAT1 TBC1D10C DENND6A MYOM2 NLRP3 CYSLTR1 SMIM13 ATG7 MAFB LIPA KLRB1 DAPP1 SPMIP8 SH3BGRL3 UBASH3B TRANK1 POLR1B DPEP2 INPP4A CRIP1 NOP9 APOBEC3G CD4 NBEAL2 NEU1 TTC7A SLC37A2 WASHC1 FTL STAC CTSD PSTPIP1 FTH1 CORO1A CSGALNACT2 SIGLEC5 WDR43 ZNF92 IL2RG TGFA CIITA S100B LILRB3 SH3TC1 MPEG1 TRIM23 TYMP AKIRIN2 NUP62 PMAIP1 ACER3 CDKN2D ADAP2 HPSE ALOX5AP PACS1 IRF7 MACROH2A1 SLC25A13 LGALS2 ACAP1 MBOAT1 ABHD3 PRSS36 CEBPB CRLF3 LPAR5 SPRED1 LIMK1 RELT CD72 NLRP12 ETFDH CD52 MMP25 GSR CDK1 PLCL2 FAM151B MOGAT1 EVI2B NFKBIB FCER1G HCLS1 MAN2B1 APOC1 FGD3 DCUN1D1 MUC12 MKI67 KCNJ6 FSAF1 PPP2R3C GNGT2 KLRG1 CCL5 PLAUR SBK1 AMZ1 HVCN1 RAC2 ABI3 ZNF804A MYBL1 FPR1 PRMT2IP ACP5 SGO1 EMP3 TOP2A XKR8 SP4 TMTC2 P2RX7 GPSM3 TSKS LRRC37A3 CCL7 CHST2 ZWINT PTPN6 EBI3 LRRC28 VSTM1 UNC13D FUOM FCHO1 CABLES2 MATK ZNF592 RUNX2 S100A11 CCL24 TRMT1 CSF1R ZNF607 CCDC88A SLA GAR1 FBXL19 HLA-DQA1 PABPC1 BATF CCL4 GINS4 MPP1 PSD4 TRAF1 FLT3 FAM149B1 H2BC9 MBP ADAT1 LYZ IFI30 HSPBAP1 SIRPA AMPD2 FAM110A MAST3 HAL LYAR SNAPC4 ADCY7 GPR27 C4orf46 PLA2G15 BTK KMO OSCAR C1QA MNDA TLR2 NEK4 ZNF276 RCAN3 FGD2 ASGR1 MANBA CAP1 ATAD3B CD2 ADGRE5 SLC31A2 LSP1 ARL4C MS4A6A GLUL DMXL2 CHN2 SH3BP1 PYCARD MTFP1 UTP3 GLDN TRPV2 INHBA PPP2R2B STAC3 ARAP1 SUSD1 FAM53C UIMC1 PPM1L NFAM1 DNAH17 ZDHHC19 SLC25A19 SLC7A7 TGFBI UNC119 GLIPR1 RNASE6 CD1A CD19 SASH3 GPR132 ANKRD44 ITK XRCC4 SERPINB2 DIAPH1 CDKN2A SFMBT2 CHMP7 BAZ1A SIRT7 ZNF143 SERTAD2 NCKAP1L SPI1 DDX60L SKAP1 CHCHD7 ALOX5 GLRX IFITM10 LST1 TRPM7 APOE IQGAP2 SCG5 CNTLN ADTRP NMUR1 CPVL FASLG SH2B3 TTC39C GATA3 ZNF84 CHRNA5 PRKCB SLC25A33 PIK3R5 BACH1 AMY2B FFAR2 RGS19 MRC1 RRP12 TMEM38B PYHIN1 MX2 SIGLEC9 KCNK12 JARID2 TYROBP RASSF5 PRKACB ZNF438 PPARG ANKMY2 PIPOX P2RX5 CYP27A1 SERPINC1 CERS6 DUS2 PMM2 NUDT1 FBN2 AREG TBC1D25 CLYBL NPHP4 TDRD6 CHEK2 HCST TACC3 GPCPD1 FCER2 NFKBIE APOBEC3C SLC17A9 SNAI3 EREG MS4A7 LRCH3 KCTD20 PILRB TMEM71 PADI2 PARVG YARS1 ACAD8 LPCAT2 APBB1IP VPS37C IDH2 KDM1B TNFAIP3 LMF1 APOBR ARPC4 MEGF9 GRK6 DUSP10 H2AC25 ATP6V0D1 CST7 PIK3AP1 LAT2 UBE2C APBA2 AKAP5 DAZAP1 ATP6V1F AGO1 ZNF408 EFHD2 FCRL2 CITED2 NRIP2 LINGO3 MFHAS1 HLA-DQA2 KCNK13 CCL18 MACIR OLR1 NLK SPP1 TSLIG3B DTX3L EEPD1 VOPP1 ZC3H12D FERMT3 GAS2L3 ADGRG5 SYK KDM6B CD44 SLC43A3 ZNF578 UBALD2 CD6 GRINA CD3E CD96 C5AR1 S100A4 VRK2 ARHGAP25 ARPC2 IER5 DCSTAMP ADGRE1 C1orf162 SIGLEC7 GALNT6 GZMM ADGRE3 PFN1 GBGT1 INTS8 CENPP TMEM150B HMGA1 PTPN4 ARHGDIB BRCA1 CSTA IGSF6 KYNU BCL2L11 CD180 TNFRSF13C TSPO PLEKHN1 S100A9 UPP1 HLA-DPB1 C3AR1 ERCC2 EIF4EBP1 APOBEC3F JPT1 CARD9 DGCR8 GPRIN3 CYRIB CD160 NAGK H2AC13 CCDC18 TBC1D14 SLC38A12 NCF1 FOLR2 NKG7 CALHM6 FNBP1 DOCK10 CERK ANPEP RGS2 TMEM236 RNF149 RBP4 PRR13 IL10RB ASPM TREM1 MT1H PHC1 GGACT SLC25A18 CD79A IPO13 CR1 MAD1L1 NOPCHAP1 GK ABRACL EVI2A ZNF23 CENPF DOK3 HAMP MEFV LTA4H MLC1 SH3BP5L SUSD3 TIPE2 CD244 TLR6 FIG4 CLEC4A PNPLA6 PIK3CD UBE2D1 ERAP1 FABP4 CD14 WAS ARHGAP4 BAG4 SLCO2B1 CORO7 ARRB2 ITGAM MCF2L2 BUD13 GSAP OSM EPM2A IL12RB1 MAP3K1 PADI4 PILRA RRP7A POU2F2 MSL3 TRIM41 CLEC4E UCP2 SASS6 SCIMP MRTFB LMNB1 CFP RETN COXFA4L3 PLIN2 NPL P2RX1 MSR1 PLXNC1 HSPA6 NLRC3 BCDIN3D CARD16 H2AC20 PFKFB4 IL1A SNX10 ZNF827 PYGL HENMT1 GPR183 TNFRSF1B MEI1 FGFBP2 HK3 INCENP PRDM2 PAAF1 VDR GYG1 CLCF1 ZNF341 OASL IRF8 GFRA2 SLC11A1 TXLNB CCL4L2 LYN SRGN TFEC NR4A2 HBEGF PPEF2 TTC16 COMMD8 SLC24A4 IL1B RPA4 NICOL1 PRAM1 SLC6A12 CXCL3 CORO1C IER3 ADAMDEC1 C11orf21 TIGIT PDCL3 AP5B1 RASA3 JAML CCL17 MR1 PDK3 TLR8 EMILIN2 SLC8A1 TARS3 SMAP2 CEACAM21 C9orf85 GBA1 ACOT8 IL1R2 TCL1A LILRA5 CTSB FBXL8 DHRS9 CD163 MCOLN1 CLEC16A ARPC5 H1-4 CD247 KCNAB2 NAAA RGS18 TMC6 PIM1 SCLT1 SLC12A9 XAB2 MAN2B2 DENND2D CPNE5 MKNK1 SACK1D TAP2 PRF1 LILRB4 BRI3 DEF6 LTB ING1 CLEC1B GPR84 TMIGD2 ZNF138 SLC6A6 CARD6 C1QB TBXAS1 PLBD1 LASP1NB GLTPD2 MEPCE SH2D1A GPATCH3 KLHL6 ALPK2 CAPG ARMH3 MCEMP1 THEMIS2 TOP3A LAG3 ERICH1 DECR1 RHOG CFL1 OPA1 ITGAX CDH17 SLAMF1 NUP210 CLSPN RCC1 TYMS CD83 NECTIN1 CARD11 TBPL1 UBE2R2 GNG2 CD37 ZEB2 RASSF3 STRADA LGALS9 RSPH3 MOB3B STXBP2 CCDC163 PSMB4 MID2 KCNA3 SAMD3 LILRB1 C10orf105 STIM1 FGL2 RIT1 TFRC DTYMK CD33 HAVCR2 SLC43A2 LDLRAD4 RHOH MAPKAPK3 CDCP1 MNT S100A12 S100A8 ZNF567 RUNX3 TMC8 GRIN2D RNF113A RAB37 FCRL6 SPATA9 RNASEK GPR137B VCAN SLA2 ADA2 CEP97 DOCK2 ZNF689 STAT5A COL8A2 KLRD1 AIF1 GPD1 IRF5 RAD51AP1 ZNF354C ANKRD23 CDCA8 PROM2 SLC1A3 FPR3 GPR171 SGF29 HLA-DQB2 CSK GCA SIGLEC11 FCGR2A IL1RN PIK3R6 CCL3 LRRC8C CLEC12A PAQR4 GCHFR ANKRD22 CENPO XCL1 ZDHHC6 SAXO6 NEU3 PNMA3 DEPDC4 S100Z CLEC7A ZFYVE26 DENND1C GM2A SYAP1 KBTBD8 FXYD5 CD300C SLC9A7 RAB31 DRAXIN OGFRL1 VSIG4 MXD1 LY75 GLT1D1 WDFY4 CDIN1 GAA SH2D2A FCMR PARP12 LILRB2 CTSW KRTAP4-11 PRAG1 HLA-DRA LOXL3 PRDM10 AMPD3 FCER1A NCF4 IFI6 NCF2 BLNK PSAP METTL9 CLEC4G PHLPP1 PRR11 COQ2 ARHGAP15 EVL RASSF4 MAP4K1 ABCG1 MYG1 P2RY11 MS4A4A KCNMA1 TDRD9 CXCL8 CD3D EPSTI1 POMC GZMB CCL3L3 TCP11L1 PPP1R18 DQX1 SLAMF7 NBPF19 EMB NOP2 HCAR2 CD84 SERPINA1 ABHD5 NUSAP1 SLFN13 CD5 CD7 SULT1B1 USP38 APOM FCAR TTLL11 RAP1GAP2 LCP1 MS4A14 PTPN22 BIN2 PTPN7 FLVCR2 TNF DGAT2 PYGB MYO9B CDK5R1 MYO1G CSTB CD274 BCL2A1 TFEB ZNF335 CCR1 SAMHD1 CDKN2C FPR2 ZNF391 PLEK2 KAT8 LCK SPMIP4 GSTO1 GPX1 HRH2 IKBKG PPBP KLHDC7B SDSL ZNF248 ATP6V0D2 PLEKHO1 CXCR4 GPR34 GLIPR2 TEX2 GNPDA1 CHCHD10 LILRA1 DUSP2 CCR2 SIGLEC14 GZMA PRPF19 NCLN FBXO8 NUDT7 MICB ISG15 PIK3CB DDHD1 SIRT6 LCP2 ZC3H12A FAM78A ZNF385A CASP9 MDC1 CASP5 TNNI2 SORL1 PRSS57 RCE1 DENND1A CD69 RGS14 BCL11B PTPRC BID LY86 TNNT1 CTSS TLR4 LCOR NFKBID DCK DIP2A CD300A PTPN18 STK4 HEATR6 CNTNAP1 ARPC3 ASGR2 FANCM SLC16A3 CCR5 FGR PTPRJ WIPF1 GTSE1 ARHGAP9 TSC22D4 SAP30 LAIR1 GNLY NHERF1 ZNF66 NXPE3 NMB SAMSN1 EGR2 PGD QPCT NAIP CYBB SLC2A3 TRIM62 CH25H VNN1 RAPGEF6 APOBEC3A TYSND1 USP28 RNF2 CNPY3 APOL4 BHLHE41 NLRP2 FAM117A SIGLEC10 DNASE2 SECTM1 PLAC8 GPBAR1 KIF21B IKZF2 PDE4B AURKA KCTD5 EIF4A1 TNFSF13 SLC2A6 KCNE3 GRN GTPBP2 IL6 GRB2 SHTN1 FAM174C AOAH AGRP SEMA7A SLC36A4 P2RY13 TMEM52B NDOR1 PRIM2 JAKMIP2 CENPN ITGB2 MSRB1 CCL13 GMIP COTL1 CHM SIRPB2 TALDO1 CTSZ SDS RASA2 CCL20 MYPOP CBX8 CELA2A GLA NAGPA IL17RB ASB13 TBC1D22B TBX21 PDSS1 CD8A IRS2 TMPPE ZNF319 LRAT GAB3 GTF2H3 SGTB CXCL10 CAMK4 RPS6KA1 MILR1 IL10RA OXA1L ZNF789 ACOT4 ACTR2 ZNF500 PSME2 AQP9 THAP8 DNASE2B PTGER2 SLC25A40 C1QC N4BP2 ATOSB CD1D TTC39B CD74 LILRA6 CD300LB HLA-DRB1 SMCO4 GAPT HLA-DRB5 FYB1 CD86 MMD MTO1 LPL TASL LZTR1 PAK1 HELB CD101 IKZF3 LY96 S1PR4 FSIP1 RP2 BZW2 PTPRE PLEK AKNA CLEC4D RASGRF2 TRAT1 RNF130 LRRC25 ADIPOR2 NCR3 CLEC10A EHMT1 PTK2B CDCA5 HLA-DMB DENND4B CD300LF VASP LIMD2 ATAD5 EAF2 PLA2G7 SLC15A3 GTSF1 PCP2 ATP6V0B ADM ANKK1 CCDC88B AP2S1 SIRPB1 GPATCH11 FUT8 ARHGEF28 SPESP1 TRABD CCDC152 PDE9A SLC26A11 TXK TCF7 ARPC1B GPR82 NSD1 PIK3CG ITGA4 VPS9D1 NR4A3 RIN3 WDR41 ATP5F1E MYD88 ZNF805 F5 H2BC18 FMNL1 CD1C C19orf38 TMEM86A MGME1 STYX ZSWIM1 TLR1 ZAP70 LILRA2 FRMD3 RASAL3 PSTPIP2 DOK1 VAV1 GMFG PLCB2 TTC14 GPR141 HMOX1 CLEC5A TM6SF1 CGAS ICAM3 UQCRHL DDX6 C16orf54 LY9 ATM SPIRE2 RASGRP4 EOMES DCLRE1C TMEM170B NAGA FOSB FFAR3 MCUB RASGRP2 FCGR2B IL18 H1-3 SWSAP1 IQSEC3 CD8B CTSL MARCO LTB4R OAS1 GZMH FBP1 FFAR4 IMPDH1 TRIM59 CLCN2 SIGLEC16 CYTH4 SNX20 BRPF1 RGS1 CHST11 SELPLG GRK3 CD300E SPOCD1 NCOR2 KLRF1 LAX1 IKZF1 PCED1B RNASEL STK10 SELL TAFA2 FCRL1 PTPRO AP1S2 MPPED2 CTSC XCL2 TNFAIP8 GTF2E1 TNFSF13B ZNF717 CASP1 CD48 SLC31A1 S1PR5 VNN2 MS4A1 HSH2D ZNF316 IRAG2 SLC7A5 SCML4 AGTPBP1 FBXO41 LPAR2 PLEKHM3 TK2 CXCL16 RIPK2 PTGS1 RAB20 CATSPER1 DCUN1D2 NLRC4 SLC19A3 NDC80 DSC2 UQCRC1 TRAF3IP3 TRIM14 TUT7 RNF25 SPN DOCK8 FCGR3A HLA-DPA1 PHLDB3 KIR3DL1 MYO1F TRAPPC5 RNASE2 SCO2 DOK2 SLAMF8 RNASET2 ATAD2B LPXN GLI4 GNA15 CSNK1G1 RIPOR2 TRAF3 KCNE1 FCN1 CD226 TRRAP ARHGAP22 ITGAL RGS10 DYRK1A GNRH1 PTAFR MAP3K5 CYBA CX3CR1 CYTIP HCK IL1RAP ARL11 RILPL2 RASGRP1 RAP2C TREM2 PDE12 C3orf62 MORC3 DRICH1 SP140L EOLA2 IL4I1 ZNF552 MIS18BP1 ADAM8 CRACR2A TRAPPC14

Column: ERJ-00221-2020.Table_S5.xlsx-AnalysisSheet_TGFb_D13-mes
Genes (1160): CCDC80 WNT5A SPX CPED1 ARMH4 TULP3 TRIL ACBD4 TGFBR1 ADAMTSL1 ADAMTS7 KCNIP3 NTRK2 GSTM5 ITPR1 MRC2 RARRES1 GPR135 CCNB2 KLHL13 CADM3 MYOZ1 GPSM1 ADH1B CAV3 BACH2 AKR1C2 SLC27A1 EPHA1 MARK1 EGFL6 GRIA1 TNNT2 ITIH3 TYRP1 TASP1 CAPN5 TUBB3 CGREF1 SLC1A7 LRRN4CL RERG FOLH1 DAAM2 ADRA2C NCAM2 CSDC2 ASB1 NID2 PTX3 TIMP3 RBP1 COL24A1 IL16 ITGB3 PLAAT5 BOC PRKG1 MOXD1 HOXB6 PCDHB16 NOTUM SPSB1 PDLIM7 TGFB1I1 PTGES SFRP1 PTPN21 CDH6 PIEZO2 FOXL1 OAF ZNF697 NKD1 SYNJ2 CACNA1D CSPG4 DRD5 EPHB2 PTN COL14A1 DPYSL3 HSD11B2 NT5DC3 KLHL26 ANTXR1 PKD1 ADAMTS17 IRF2BP1 TEX30 SULF1 MAMLD1 NLE1 PRRT4 LMOD1 NPNT PENK COMP ISM1 PDGFD MAL MAP1B TNNT3 LZTS1 DBNDD2 HMGCLL1 TRPV3 PHKA1 FHL5 SYDE1 FLRT2 PRPS2 MAPK8IP1 CPEB1 DBN1 PYROXD2 VGLL3 LSM14B ADGRG3 TLDC2 NNT DHX35 COL21A1 FLNA GGT5 RRAD GOLT1B WNT2 MYH11 EPHA3 XYLT1 KCNA5 TCEAL7 TIMP2 BDKRB1 POGLUT2 COL3A1 RTN2 PDE3A FBLN1 CERCAM SGCE TENM1 ITGB5 MAP7D3 RHEX PNMA8B SEMA3C PGR DOCK3 WDR86 PARD3B ANGPTL4 KCTD21 PHEX FGF2 C1QTNF6 IL20RB PKNOX2 WNT11 S1PR2 IGFBP6 TGFB3 SERPINI1 MATN4 MASTL EFHD1 ACKR4 FEZ1 COL4A6 GAL MN1 DACT3 MLXIP SYNPO2L ZNF551 CCDC102B BIRC5 GPM6B FSTL3 CYP4F12 SNAI2 CLMB ZHX2 COL6A1 INPP4B TMEM177 FOXRED2 ZNF200 LOX SELENOM MORN4 LRP4 CD248 PRSS35 KCNK17 MFGE8 ARHGAP28 RERGL LAMA4 HECTD2 DENND2A MAP3K7CL EYA4 INAFM1 NAALADL2 DNAJC12 CRABP2 MEOX2 PTPDC1 TPCN1 COX7A1 CHST3 FAM162B PTHLH AOX1 TREML1 RAB3IL1 HAAO TOR1B ZNF333 RRP9 NAALAD2 SHC3 PCDHB10 GASK1A PLEKHA5 HSPB6 P2RX2 FHL2 BHLHE22 PCDH15 SFT2D2 MAP3K20 BMP1 GPRASP1 H3C10 SPDL1 KCNE4 FNDC5 GAL3ST4 PLN ZNF502 CHRD GLT8D2 DES SLC24A3 HAS1 C1QTNF3 TENM2 PRELP NGF FCGR3B CYB5R2 RGMA CNTN4 SRBD1 PGF TIMP1 ZNF684 THBS3 LYPD3 LRRN3 GUCY1A2 RHOBTB3 MRGPRF PLOD2 FHL1 SLC22A17 SVEP1 RBMS3 CFD PMEPA1 COL6A6 COL5A2 COX4I2 PBXIP1 GATM TSPAN8 C4B PCDHGA2 NR2F1 CPXM1 PHLDB2 CPA3 VSTM4 NXPH3 PAPPA CILP SEMA3E ZNF704 TMEM176B C11orf24 ABCA10 DACT1 ACTC1 CLIP3 FKBP10 FLNC REM1 RBPMS2 CRYAB KBTBD6 ENAH ICAM5 ZNF837 GALNT16 TRIP10 IL11RA ADCY2 PLPP3 TMEM132C PDE1A ETNK2 C14orf132 CRLF1 WASF1 PTH1R CAMK2N1 RECK GLIS2 ID4 MT1X C1R EEIG1 INMT FREM1 SHISA3 OSR2 ELN LRRC17 CALD1 FGF10 B4GALT4 PHACTR3 MPIG6B CSRP2 DOK6 COL13A1 BRINP3 PLA2R1 ZCCHC24 INPP5A SYPL2 CES1 KAZN HOXB2 C7 USP9X LBH EBF2 SLC29A1 CDH11 IGF1 NTRK3 OLFML1 LRRK1 VWCE KREMEN1 COLGALT2 COXFA4L2 PLEKHA8 SSX2IP SDC2 GPR157 POLR1E CCND2 DIXDC1 CNN1 FMOD OGN KCNK3 PLA2G2A ALKAL2 PSRC1 LAMA2 STEAP2 LOXL1 KTI12 ZSCAN25 ADRA2A IGF2 MCOLN3 UBTD2 HRC ABL1 ANKAR SRPX2 MYLK ECM1 RGN SVBP PRRX2 FAM180A PCDHB11 TF HES4 GNAZ PRDM6 CYSLTR2 PCSK5 ANO6 ITIH5 LGR4 KLHL42 PTGIR TRPC1 CTH PYCR1 ANGPTL5 THBS2 EBF1 ROBO2 HSD11B1 ENPEP DMD HSPA4L HOXA7 C17orf58 FAM47E-STBD1 GUCY1B1 KLF15 HEATR5A APCDD1 HIGD1B TNNC2 LRP3 DMPK ISLR KCNK6 DKK1 MS4A2 SRRM3 S1PR3 TLE2 GLI2 WNT5B LTBP3 NOVA1 PINLYP SLC37A3 SPON2 FAM149A PPP1R3C PELI3 ARSK F10 FILIP1L NOTCH3 SNX9 RARRES2 NBL1 IGSF10 GDF6 G0S2 SGCA FMO1 TBX4 CCL19 SPOCK1 CNTN3 KIAA1755 WFDC1 COL27A1 RASL11A GPX7 PCDHB4 HIC1 PAMR1 FBXO32 MMP17 PDGFRB MEIS3 C8orf88 PCDHB2 NKRF LPP ANO1 PLCE1 SERPINF1 PTGDS PARP16 HOXB3 MSC TRIM7 COL6A5 OMD CXCR2 GPX3 C1S ADAMTSL2 KCNK15 POMGNT2 RSPO2 ST8SIA1 CBX6 PHF19 SCARA5 WNT2B PPP1R3E ACTG2 SEC61A2 PLPP7 PTCH1 ABTB2 DCN CTSK HR MECP2 ZNF771 HPSE2 WTIP SH3D19 ALDH1A3 SDK1 PDE1B DFFB PDZRN3 MYO3A IL17RC CAMP PTGIS MYH10 SPON1 TPSAB1 DKK3 GLI3 PLA2G5 NDN PPFIA2 FOXF2 TNXB SYNPO2 VIT ADRA1A HSPB7 MGP PRR16 BCHE PCDHGA5 PIANP HCFC1R1 COL1A1 CTTNBP2 TMEM255A SCARA3 FBLN5 UCHL1 AZIN2 RAMP1 ZNF239 TMEM200B NKD2 UAP1 ROR2 THRB THNSL2 PANX1 CCDC3 LRFN5 ITGA11 CROT NABP1 GRK5 PLPP1 MLLT11 HMCN1 PF4 PLTP VAV2 COL1A2 PALM NACAD ALDH1L2 FAM20C ADAMTS16 C1QTNF7 HMCN2 VASN ATP1A2 KCNMB1 PRKAR2B RASL12 EBF4 MAMDC2 ENOX1 BNC2 ZFP30 EIF5A2 TSHZ2 KIRREL1 DSCC1 NTN1 SH3PXD2B MEST DDR2 PRRG3 DIO2 SPRY1 FBXL22 CTHRC1 PEG3 RYR2 TRPC6 AXL GDF10 PODN NLGN2 PLEKHH2 CDH13 TUBGCP4 KANK2 FOXC2 PYGO1 FAM13C RNF152 LOXL4 CXCR1 DST RNF150 IRAG1 POLR3G GALNT17 CMTM2 SACS HOXB5 ANK2 ATP8B2 CYGB FAIM2 MOCS1 AR SOX12 TSKU ACKR3 EFEMP1 MME LDB3 SNTA1 OLFML2B ADRA1D PCDH18 TRIM32 COL16A1 GSTM3 SFRP2 CNTFR TIMP4 ACSM5 AGT ZNF155 SCNN1D SYNDIG1 ADAM33 FAM110B KCNT2 BGN ABI3BP SFRP4 ADAMTS8 LAMC3 SERPINA3 CFH C3orf70 GRAP2 COL12A1 GPR153 GATA5 TSPAN33 ARHGEF17 GXYLT2 CDO1 ADAMTS5 SLIT3 PAK3 MEDAG HS3ST3A1 CACNA1H SNED1 AKT3 PTGER1 SCN4B TNFAIP6 MXRA5 CXCL12 MSX2 ENTPD2 ADCY5 GSTM2 LSAMP FZD1 GAREM2 ZYX KCNQ4 FOXS1 BAG2 CACNA2D3 OLFML3 NGFR C1QTNF2 KLHL23 RGS6 FMO4 IP6K3 CCN2 UST ADAMTSL5 ERCC6 SAMD11 HEPH COL6A2 SMO CCDC110 GPR176 C16orf86 VSIG10L MMP16 EVC2 PDE10A PCDHGB6 PDGFRA PRIMPOL SLC22A5 FGF18 SLC2A9 TMEM182 P3H3 ARHGEF25 LACC1 OSR1 ZHX3 CACNA2D4 TMEM158 STRA6 MTFMT CACNA2D1 NCS1 TCAF1 PDLIM3 PTGER3 ADAMTS10 PRRX1 NLGN1 FGF7 FBN1 ABCA6 LAMC1 ARHGAP42 LINGO1 SOD3 ACTN2 COLEC12 RIMS3 SENP1 GFRA1 GSDME VEGFD SGCG TMEM106C ZNF703 BRS3 ZNF525 MT1A TMEM176A CIBAR1 COPZ2 TCF21 CA3 EMILIN1 TMEM200A AGTR1 PTPRQ CACNA1C ZBED8 BAMBI RCN3 LARP6 SOX5 P3H1 TCF19 LUM ZNF772 KANK4 PRTFDC1 ZBTB47 LTBP1 CHRDL1 PRG4 TMEM98 DIRAS3 ANGPT1 SCRG1 PALLD IGDCC4 TIPE3 NUMBL PMP22 CYB561D1 PHETA2 SIX5 DUSP26 PRKCA DNM1 NID1 PRRT1 GSN GPC3 COL5A1 TNFSF4 MTHFD1L STEAP1 BMP7 FGFR1 CRISPLD2 KDELR3 ITM2C FMO2 NFASC PTPRD AKAP12 ALDH1L1 ATL1 SPARC VSNL1 TWIST1 ITGA7 ANGPTL2 EFEMP2 SSC5D MFAP5 COL8A1 SCN2B FBXO17 SORBS2 PROSER3 ZMAT3 ACTA2 AOC3 SGCD PYGM CLEC11A PLAC9 ADAMTSL3 TPSB2 SLC16A7 EID2B FN1 DYNC1I1 DCAF17 ADAMTS12 TTC8 ALKBH2 CCL26 TUBB2B ADHFE1 GPR20 BMPER LAMB1 CAVIN3 ARHGEF10L MYL9 CTSF PHGDH TPM1 ABCC9 C11orf96 PODNL1 ZFP37 MXRA7 ECM2 RAB9B GLP2R WT1 TEC STXBP4 JMJD4 AVPR1A MDFI LPAR1 EFS STAMBPL1 ALKBH8 PPP1R12B TAGLN ARSI SGCB ADGRA2 FAT3 RBFOX2 POGLUT3 MYOCD DSN1 IL17D FBLN7 GREB1 SCARF2 KLHL30 MFAP2 TMEM119 PCDHB7 EFNA5 CLSTN2 TPM2 DLX5 USP53 FST SEMA5A MMP14 CAB39L GPC6 EDNRA PROK2 ADGRL3 GNAL SLC6A8 NLGN4Y WNT10B TBX5 TRAF5 CYBRD1 VLDLR PCDHGB7 TRABD2B PTGFRN SLC38A5 SLC6A9 CYS1 EVC URGCP FAT1 RCAN2 TRO TFDP2 NEGR1 PCBP3 RAD18 ZNF517 SOX15 MACF1 PCOLCE CLMP GUCY1A1 FGF13 ZBED8L PCOLCE2 SERPING1 ADARB1 FKBP7 AADACL2 FGD1 TDO2 IGFBP5 USP35 GPSM2 SYTL4 ANGPTL1 PCDHB5 ZFHX4 PJA1 RGS11 NTF3 PHYHIP PKD2 PAPLN UNC45B OLFM2 XPNPEP2 NEXN SLC9B2 RAB34 TEAD3 CYTH3 CCN1 TMEM237 DSEL HTRA1 GFPT2 LRP1 PCDHGC3 CYP1B1 SORBS1 SLC25A27 ASPN LGI4 SGIP1 RAB23 APOD RGS13 B3GNT9 NCKIPSD NME4 MYOC SSPN NRCAM ABCA9 PI16 ITPRIPL2 SCN7A TIAM2 MMP2 CDH2 NFATC4 IRS1 ASTN1 CASS4 CHPF SLIT2 THY1 ARTN PLEKHH3 LYNX1 AKAP6 HEY2 PTCD2 CCL11 PKDCC CASQ2 RSPO1 A2M CALB2 RAB6B LTBP2 COL6A3 STON1 PBX1 HGF HOXB4 COL5A3 FRZB PPP1R14A P2RY14 COL26A1 GAS1 RGS7BP HSD17B2 TWIST2 HEYL PXYLP1 BACE1 SUCNR1 ADAMTS2 DIP2C FGFR4 JPH2 COL4A5 MYOZ3 MXRA8 HTRA3 NT5DC2 FBLN2 CACNB2 FIBIN ITGA2B BMP5 ADAMTS15 PDE5A BRF2 NEFH SLC9A5 PLEKHA4 SPEG MCTP2 DORIP1 CCBE1 SRL KCNS3 AEBP1 PCDHB14 CPQ MMP23B SLC2A4 CCDC8 ZFHX3 ASPA CEMIP SYNC ST3GAL4 ZNF565 GAMT SMTN TSPAN11 MICU3 GHR PTPRS HDC C3 PRCD THSD4 ZCWPW2 TNS1 MCM2 SMPDL3A COLEC11 LHFPL6 ZNF546 ANKRD35 HSPA12A VASH2 MAFG CSRP1 ZNF667 ABCA8 GJC1 EXOC3L4 CXCL14 ITGBL1 LTBP4 NDRG2 ESR1 KCNAB1 UNC5C NR2F2 ITGA8 FZD7 ATP1B2 BDKRB2 FOSL1 NOTCH2 BICC1 KCNJ12 SERGEF SYNGR1 FCHSD1 SLC35B4 ROBO1 CIB2 FAP MSX1 SMOC2 SLC16A2 NT5M DPT FMO3 EPHB6 NTNG1 HAPLN1 SYTL2 GPX8 TLN2 KCTD7 GEM SLC16A12 KAZALD1 STON2 FSTL1 EEIG2 CORO2B INSYN1 MFAP4 ZNF253 CNPY4 DRD1 MAOB HAS2 SLC2A10 PDGFRL LAMP5 ARVCF CCN5 MYOM1
